Paper: PMC5515248
Gene lists read by software from the paper's tables and supplementary files (Rummagene). Names were converted to human gene symbols, whatever the organism studied; row order is not kept.

Column: v1.xml-Table_3-Unnamed_1
Genes (23): ACAN C3 C6 C8A C8B C8G C9 CLU COL10A1 COL1A1 COL1A2 COL4A2 COL6A2 COL6A3 DPT ELN EMILIN1 FBN1 HSPG2 LAMB2 LAMC1 MGP NID1
